Paper: PMC12565395
Source: Rummagene, which extracts columns of genes from supplementary tables. Genes are given as human symbols even where the study used another organism, and not in the table's order.

Column: life-15-01582.nxml-Table_1-Receptor
Genes (7): TLR3, TLR9, TLR7, STING1, TLR2, TLR4, DHX58
